Paper: PMC7542666
Gene lists read by software from the paper's tables and supplementary files (Rummagene). Names were converted to human gene symbols, whatever the organism studied; row order is not kept.

Column: jitc-2020-001437supp005.csv--SYMBOL
Genes (1143): SPRR3, CIDEC, TFF1, OASL, HLA-DQB1, ANK1, ARID3A, ISX, PRKAR2B, TMEM176B, MTCL1, PDZK1, LRRC36, BCL2A1, MYADML2, C2CD4C, SOSTDC1, SPMIP5, ZNF570, HSD11B1L, FCGR1A, TYMP, SPACA3, STRA6, VENTX, PLLP, ARX, CHN2, SDR42E1, ENO2, EPHA4, FSCN1, RAB26, CCK, GLYATL1, PMFBP1, KRT86, LCN12, CIMAP3, CPNE7, TGFBI, GRAMD1B, LTN1, SLC38A3, TRIM40, HHIP, ZNF423, GNG4, CD86, KIAA1549L, ENTREP2, CD274, CFAP20DC, AGR2, RHOF, FMO4, DDC, FBXW10, IGSF22, CRIP1, IHH, LYPD5, CAPN6, UBD, PLEK, GRM8, CMPK2, ELF5, DOCK5, IYD, F7, SLC43A3, TG, ALOX12B, APOBEC3D, ACSL6, SLC35D3, RDH12, ADAM32, BEX2, SLC4A11, MPV17L, AGR3, SERPIND1, PLA2G4A, IRX2, SPDEF, RBBP8NL, ZNF543, FGGY, NANOS3, DMD, RAB3A, TYW2, GPR3, CLDN3, CYP39A1, VWDE, PRR15, SESN1, PRDM16, CELSR3, BBS5, ONECUT2, UGT2A3, FAM114A1, TENT5A, HCAR2, GLRA2, TGFBR2, CEACAM6, EGLN3, HABP2, EVX1, FABP6, ABCA3, C1QA, CATSPERB, PAK6, SLC1A7, PBLD, LRMDA, ESPN, CPE, TINAG, SLC3A1, SPATA25, FGFR2, BARX2, CD300LF, CTNNA2, BMAL2, ZNF790, EMX1, SLC26A2, ZNF550, TOX, SNPH, APOL1, NODAL, SPIN3, DPYD, ARHGAP10, MEP1A, LRIT2, DNAH1, SAMD9L, ZNF853, TH, ELOVL3, ZNF595, SPHK1, IL1RN, KHDRBS3, SERPINA6, METRN, VNN2, CHRM1, HUNK, MCMDC2, NFASC, NINL, CAPS, CKMT2, PTP4A3, TLL2, ZNF577, BMP3, HLA-DPA1, ZBED2, CCL26, SAMD9, TNFSF9, ZNF439, GBP4, IFIT2, DNAH14, FAS, C1QC, MT1M, PTAFR, MARCO, DOC2B, FBXO16, LRRN1, SYNM, CPS1, CHST5, CIMAP1B, TBX10, CTSW, ADAMTSL2, CDC42EP1, SLC7A11, PPP2R2C, HOXB9, REEP1, GZMK, GABRP, AQP9, HAVCR2, LILRA6, TCF7, FCGBP, CD2, FHOD3, TFF2, LDLRAD3, DRD2, ZNF518B, CACNA1D, WNK4, UMODL1, L1CAM, VAV3, GUCY2C, OSR2, NXPE4, ERP27, GREM2, FGF13, CA8, WSCD1, FUZ, WDR35, GAS2L1, HOXC4, NAT2, TCN1, IL21R, SLA2, HOGA1, ZNF470, GNLY, VWA2, NHERF4, NSG1, IFIT3, PGBD5, S100A14, IL18RAP, HLA-DQA1, TMEM170B, NEURL2, SLC38A4, MTERF1, PRLR, RTN4R, CAMK1D, TM4SF4, SYN3, CEL, CHRNA7, SLC51B, ADH1C, PLCB4, PIPOX, ANG, FOLR1, ISL1, CD244, KLK11, KCNMB4, MPP1, SYT12, TREM1, NKD2, HCAR1, CRTAM, GBP2, CCDC170, CCL4L2, SERPINA7, KLHL3, UPK3A, TLE6, HLA-DMA, PLCB1, SPIRE2, ADGRG6, SATB2, SANBR, THNSL2, ZNF610, CHRFAM7A, CES1, RPL22L1, FFAR2, GJB1, SHROOM4, ZNF114, ZFP3, FGFR4, PCDH19, HMSD, LY6E, GP2, FAM167A, FABP1, SPRR1B, AOAH, ADGRF1, RAP1GAP, VWA5B1, FCGR3B, EGF, VRTN, PLA2G2A, SPATA18, PLA2G2D, NXF3, CD74, ITGB2, CLSPN, GAS2, ESRRG, IDO1, HOXC5, ZNF541, LCN15, UGT1A8, GBP1, RIMBP3, PRSS33, DIO3, IFNG, BMP5, SULT1B1, MUC20, SERPINB2, GALNT5, OGDHL, CCDC183, KYNU, CTSV, GRID2IP, COL17A1, CXCR6, HS6ST2, TNFRSF11A, SHISA9, ZNF681, FREM1, PLA2G12B, MUC4, SERP2, B3GNT7, HSD11B2, AMACR, MT2A, CCDC68, PNLIPRP2, ADGRL3, RASSF10, NCKAP5, MAPK12, C2CD4A, HOXC8, KCNK1, SEMA3C, PHGR1, CRABP1, NALF2, HSF4, CA9, TP73, ATP9A, NCF1, NR1I2, COCH, CAMK2N2, AQP12B, RGN, ABAT, ABCB1, KRT20, KRTAP5-1, HOXC10, MT1E, BAG2, SRCIN1, SULT2A1, UGT1A6, OAS2, PRKCG, HOXD11, IL1B, TNFSF13B, SRPX2, ITGB7, PPP1R14C, PM20D2, TBX21, ETNK2, ETV5, ENGASE, FCGR3A, ID1, APLF, RIIAD1, REG4, SCNN1B, IFT70A, AIF1L, LGR5, ANKRD26, ATP1A3, GGH, ISM2, PRF1, LYZ, TLR8, GPR143, FLNC, LPO, KCNN2, WNT11, SOWAHA, LHFPL7, KCND3, TNFRSF19, MUCL3, FARP1, CAMKV, DNAAF3, AMT, HENMT1, HPSE, ADAMTS15, SLC19A3, PHACTR3, HOXA2, UNC5A, SHROOM2, CD55, CDX2, TTLL3, PLA2G4F, LRRC43, ST6GAL1, PDCD1LG2, MTNR1A, ATOH1, LYG1, SLC11A1, TRERF1, NKD1, CLDN9, HOXD10, MTMR8, SATB1, APOE, KCNJ3, THRB, SEMG2, APOBEC3G, PKP1, APOL3, AS3MT, SYT8, STMN2, SLC26A3, AKAP3, ZBTB7C, ACP3, ROR1, SERPINA3, EREG, HSPA4L, PDE3A, TMEM61, APOL4, PBK, PCSK9, CAPN13, CRYBA2, MAP7D2, UGT1A1, SLAMF8, COXFA4L2, GBP5, PIK3AP1, NHLRC1, HOXD1, ANXA9, ZSWIM3, ANKRD40CL, GABRE, HTR1D, SERPINB7, SCN8A, GPR153, IGFL2, MROH7, HK3, CITED1, PBX1, RIPPLY3, HAGHL, KLRD1, ZNRF3, EPDR1, HCST, CXCL14, VIL1, L3MBTL1, UGT1A10, AREG, HSPH1, CNGA1, CYP4F3, GCNT3, AFAP1L2, TCAF2, CFTR, MS4A12, C1QB, TMSB15B, N4BP3, ZNF141, RTL8A, GRIP2, AZGP1, HLA-DRA, FAM174B, PSAPL1, APC2, PNPLA1, ADGRF4, TMPRSS13, MCOLN2, TRPM6, CADPS, SLC6A6, CTSE, ARMC2, SPINK1, CIITA, LILRA3, APOL2, POU4F1, CTXN1, MAT1A, MUC6, ZNF618, ROBO2, DDAH2, TNFAIP2, MYOM3, KLK10, SNURF, LCK, ZMYND15, SLC39A5, FFAR4, HTR4, NOS2, TENT5C, PLTP, PKLR, PLAAT4, MYH7B, ARSJ, ALPG, ID4, XPNPEP2, SMAP1, LPL, OXCT1, PROX1, SLC13A2, FCGRT, KIT, HSD17B2, CXCL10, SDR16C5, PPP1R14D, SAXO5, CEACAM5, ASRGL1, ZNF662, NCMAP, ABCC6, PHYHIPL, SLC2A5, VSIG4, SPINK4, KNG1, NEU4, PLAGL2, LRRC26, TIAM1, KRT13, HMGCS2, ABCC2, TAC1, PPP1R3D, DPP4, BAHCC1, PTPRO, TRIM7, NOX1, DDO, MAMLD1, LIN7A, SEMG1, HOXC9, WARS1, PLA2R1, ZNF285, ROBO3, CDH17, CRB2, KLRC1, COL9A1, SELENBP1, RARRES1, ALDH1L1, CHST6, RASL10B, SPAG16, PCSK1N, F10, CCL4, ELAVL2, MOCOS, REG1B, MEX3A, CKB, CLCN2, R3HDML, WNT7B, MLH1, TRABD2A, HEPHL1, BCL11A, TMPRSS3, KRT7, MT1X, TMEM150B, MUC1, ST6GALNAC2, PLCL2, TRIM58, CPLX2, ANXA10, RNF182, IL1R2, QPRT, LRRC73, RBP3, TMEM35A, SCEL, SSUH2, CLEC5A, SYT1, KRT16, KIR2DL4, PTPRD, DACH1, KLF7, ATP10B, QPCT, SMIM24, REN, NPHP1, RASGRP1, ZBTB10, PLA2G3, GSPT2, ENPP5, HBA1, ODAM, CREB3L1, CD96, B3GNT4, PTGS2, SERPINA10, TNMD, SPMIP4, GRIN1, SLC39A2, WASF3, MAPK11, MEIS2, HOXC11, TFCP2L1, PDE6A, CH25H, FPR1, GFI1, SLC17A4, XKR9, LY6D, MAB21L4, TTPA, CDHR2, SLC9A3, ZC4H2, TNNC2, GYG2, TSPAN6, COL2A1, ANO9, OXGR1, ATG9B, HLA-DOA, PRSS21, FBXO6, DAPK2, RAMP1, NFATC2, DUSP4, HSD17B1, SNAI3, INSM1, GPC2, BEGAIN, LMO4, DNAJC6, CXCL8, CDHR1, S100A8, CD163, CFD, EMID1, MUC5B, KCTD12, NKX3-1, FASLG, PLK2, PRAP1, CLGN, KLHDC7B, SECTM1, SERPINE2, MAP3K6, GJB5, LARP6, CYP4F2, NKG7, RCOR2, SMTNL2, TMEM63C, SPATC1L, RNF125, ADRB1, ZNF737, BRSK2, KCNG1, TAS1R3, PTPRU, PSCA, F2RL2, ABCA12, SPP1, DHRS12, SLC13A3, DEFA6, REG1A, TRIB2, FUT8, PGAP4, EN2, ACE2, TSPAN7, TRIM54, MLXIPL, APCDD1, SH2D1B, MYEF2, ADAM28, PRSS23, UBASH3B, AUTS2, HHLA2, FRZB, CD164L2, C8G, TRIM72, IGF2BP3, CACNG4, VSTM2L, TMEM236, HLA-DPB1, PCP4, PI3, COLGALT2, VWA3B, NPSR1, DLX3, OSR1, ZSCAN18, POU5F1B, SRPK3, TMEM150C, ITGA9, IRF1, NPTX2, LAPTM4B, CPN1, PTGER2, SLC28A3, CRIPTO3, LILRB3, FOXP2, DEFA5, HOXB4, FADS6, TIGIT, NPY1R, LY6G6D, CC2D2A, CALCA, ULBP2, DMKN, PRKAA2, TMEM151A, CYP27A1, GAD1, LTK, DNM3, AGMO, ABHD12B, MYRIP, SAA2, BIRC3, TMEM252, KCTD1, ZNF385A, ARNT2, PAX9, AQP3, TRNP1, CD3D, IL2RA, PDE10A, TNFRSF18, FIBCD1, CP, WIF1, HCN1, NAALADL2, BST2, AKNAD1, SLC4A8, CEACAM3, SOX8, MACC1, CTTNBP2, NRGN, HLA-DMB, MUC12, JAK2, ISG20, TRHDE, PTPRR, DPEP1, SNCAIP, CBY2, ANO1, HLA-DRB1, TNFSF11, PALM3, CPA6, HLA-DRB5, C19orf38, MIA2, ALOX15B, CXCL11, NXPH3, KRT23, LRRC2, MOGAT3, PID1, SYTL1, ENPP3, GUCA2A, SLC30A2, FRMD1, TLR3, PIWIL4, HAVCR1, ZMYND8, CBLN1, IQGAP2, ETV7, MCTP1, CDCA2, C12orf57, SYT7, PRDM8, ZNF606, FBXL16, HAPLN3, TYMS, SAMD13, PLEKHH2, FAM3B, RHOV, ADH4, SLC14A1, CCNP, AXIN2, PTCH1, GZMH, PRKACB, CELF5, ZNF43, ZFP28, ENTREP1, LILRB4, A1CF, PROSER2, COL9A3, GPR15LG, MX1, CHP2, VANGL2, CATSPERZ, PLAG1, FER1L6, TRPV6, SLC4A4, APOLD1, LRRC31, COL4A5, SALL4, CAB39L, SLC22A3, FAXDC2, CD109, CCL18, FBXW10B, SLC16A9, EPM2AIP1, PABPC1L, SYTL5, CD7, NCF2, GPR160, DAB2, CXCL13, PLAGL1, CYP2B6, TMEM176A, DUSP15, PDGFRL, OCA2, SCN5A, LEFTY1, LRRC37A3, HSPB6, CD24, SIRPG, LILRB2, PIWIL1, SLC15A1, MAPRE3, MICB, RBP1, HOXC6, CXCR4, SLC1A1, CXCL9, RHCG, C6orf15, AQP8, PCLO, PRKN, MSH4, SGK2, SPAG4, CA2, ZNF503, RBP2, CLDN15, CEBPA, SEMA3A, MMP1, PNMA2, LPCAT1, ACOX2, MTMR11, ALOXE3, MLPH, CDR2L, IRX3, KCNRG, FOXD1, SHF, MFAP3L, IL2RB, DPP10, OTX1, HOXA3, DEFB1, SLC2A12, SEMA5A, NEK3, ZNF345, CNTN3, ELN, LRP4, NOTUM, LAG3, KRT40, FREM2, MCUB, RAB32, CAPN3, PDCD1, IFI30, GZMA, QSOX1, ALPK3, GPX2, CLEC4E, NUBPL, GLOD5, MSI1, NRXN2, RBM11, SLC25A27, CWH43, PCDH20, AIFM3, RUBCNL, IGF2BP1, FGF19, APOD, SLC22A11, CCL3, PMEPA1, ZIC5, GGT7, XAF1, MLF1, DAPK1, JAKMIP1, NRXN3, RAB27B, PLAC1, KLRK1, MRAP2, ZIC2, PIGZ, CALHM6, PLAC8, RPS6KA6, MARK1, HCAR3, DDX27, SYCP2, AGAP2, DNAH2, SCARA5, KLHL31, VNN1, AIM2, ZC3H12B, RXFP4, LGR6, TNNT1, MOCS3, H2AJ, CLDN18, ZNF683, CRIPTO, NEUROG2, MAB21L3, TLE2, WNT5B, SLC23A1, EDAR, SGMS2, RNLS, ACTL10, L3MBTL4, SLC7A4, AGT, CCL5, LUZP2, SCML4, MYRF, CHST4, CXCL16, IL15, FRAS1, AQP5, NXPH4, SERPINA1, SOX1, HYAL1, ZMAT1, CD247, NEUROG3, RAC3, SLC6A4, SERPINB5, EOMES, MUC2, FPR2, IL34, FAM177B, KRT75, VSTM5, CALML3, CD8A, TFAP2A, POFUT1, VMO1, EYA1, PAH, IFI6, ZNF529, KDELR3, SLC9A7, ZNF488, MMP12, B3GNT8, NFATC1, CCL8, USP18, CYP2W1, ST6GAL2, CHFR, DTNA, RSPH1, SLC6A14, ALKAL1, ABLIM2, DAPP1, UBE2L6, ASCL2, LRRC19, SLC1A3, PNPLA3, NOL4L, SYNE4, ASPHD2, RNF43, CCL13
